Paper: PMC12781486
Source: Rummagene, which extracts columns of genes from supplementary tables. Genes are given as human symbols even where the study used another organism, and not in the table's order.

Column: 13048_2025_Article_1857.nxml-Table_1-Primer_name
Genes (8): ACSL4, ALOX12, FTH1, FTL, GPX4, GSS, LPCAT3, SLC7A11
